Paper: PMC4446363
Source: Rummagene, which extracts columns of genes from supplementary tables. Genes are given as human symbols even where the study used another organism, and not in the table's order.

Column: pone.0127554.s001.docx-0-Group
Caption: to well represent the spatial distribution, magnitude and interannual variability of grasslands’ productivity (see **S1 File**)  Grids selection for productivity uncertainty analysis.(DOCX)  Click here for additional data file
Genes (7): MSH5, PRB3, BAG6, C6orf47, WHR1, CLIC1, GPANK1
